Gene lists read by software from the paper's tables and supplementary files (Rummagene). Names were converted to human gene symbols, whatever the organism studied; row order is not kept.

Genes (9): KRT14, KRT18, KRT23, KRT27, KRT36, KRT37, KRT4, KRT79, KRT9
Column: mmc5.docx-11-Amino_acid_modifications_of_Histone_H3_1
Caption: Supplemental Data

Genes (8): CD1D, KRT16, KRT20, KRT31, KRT5, KRT77, KRT79, PSMD1
Column: mmc5.docx-12-Amino_acid_modifications_of_Histone_H4
Caption: Supplemental Data

Genes (5): CD1D, KRT36, KRT5, KRT9, PSMD1
Column: mmc5.docx-13-Amino_acid_modifications_of_Histone_H2A_type_3
Caption: Supplemental Data

Paper: PMC8283018
